Source: Rummagene, which extracts columns of genes from supplementary tables. Genes are given as human symbols even where the study used another organism, and not in the table's order.

Genes (18): CDKN2A, CEBPA, CEBPE, CREB3L3, EHMT1, FOXP1, HNF1A, HNF4A, IRF2, MRTFB, NR0B2, NRIP1, RORA, RORC, RUNX1, TCF3, TCF7L2, USF2
Column: fendo-11-00598.nxml--Upstream_regulator
Caption: predicted to be activated and inhibited in HDAC4/5/7 siRNA-treated primary hepatocytes relative to control (**Table 1**)  Analysis of upstream factors predicted to be modulated by combined HDAC4/5/7 knockdown in human primary hepatocytesNRIP1MRTFBFOXP1CDKN2ANR0B2USF2TCF3CEBPARORCCREB3L3RORACEBPERUNX1IRF2TCF7L2EHMT1HNF1AHNF4A

Paper: PMC7485437
